Paper: PMC8223510
Source: Rummagene, which extracts columns of genes from supplementary tables. Genes are given as human symbols even where the study used another organism, and not in the table's order.

Column: fmolb-08-682367.nxml--Targets
Caption: VEGF, ANG-1, ANG-2, PKC-β1, TGF-β1 normalized to GAPDH. The primer sequences are provided in **Table 1**  The primer sequences used for RT-qPCRCCL2IL-8CCL4VEGFANG-1ANG-2PKC-β1TGF-β1GAPDH
Genes (5): ANGPT1, CCL2, CCL4, GAPDH, VEGFA
